Source: Rummagene, which extracts columns of genes from supplementary tables. Genes are given as human symbols even where the study used another organism, and not in the table's order.

Genes (200): PKD1, ADAM23, PNOC, SERPINA1, HSP90B1, PTN, PIK3CB, HLA-E, IL1A, CD6, IL27, CLEC11A, JAG2, CCN5, CALR, PLAT, COL18A1, SLIT2, PSAP, NMB, IL1RN, ICAM5, RELN, FGF18, ITGB7, EFNB3, THBS2, EFNA4, TNFSF12, HGF, CD99, HLA-A, RSPO3, TNFSF10, CXCL13, COL1A1, TNC, EBI3, NTS, XCL2, IGF2, XCL1, MDK, VCAM1, MMP13, IGF1, F11R, LIF, FASLG, ICAM2, SPP1, SEMA5A, FGF14, TGFA, TGFB3, LAMB1, BMP4, CXCL12, LAMA1, ITGB1, EREG, SELL, EFNB2, HLA-DRA, SCT, TFPI, FN1, ANGPT2, IL11, VEGFC, COL4A1, PECAM1, L1CAM, AGT, YARS1, CALM3, GDF6, GRP, LAMC2, POMC, FGF10, INHBA, A2M, NTN1, ICAM1, PTGS2, PTDSS1, ADAM9, SERPING1, PVR, BMP6, CD226, IL1B, C3, NRG1, IL16, CDH5, FGF12, ASIP, VWF, GDF15, F7, TNFSF18, EDN1, ITGB2, ITGAM, ADAM12, FLRT2, CTSG, RGMA, NID1, GRN, CXCL11, LTB, SFRP2, TNFSF9, EFNA1, SEMA7A, PROS1, CNTN1, JAG1, TNFSF13, FBN1, CLDN11, CALM2, LAMC3, HBEGF, LGALS3, TNFSF4, ITGA4, F8, FGF1, CXCL2, AREG, OSM, TNF, CXCL9, CCL19, FGF7, MANF, HAS2, CXCL5, SEMA4D, CXCL10, IL13, SERPINE2, PCDH1, INHBB, GPI, JAM2, ADAM15, SEMA6D, LAMA2, HMGB2, DLL4, PCDH7, SELE, IL15, HSPG2, ICAM4, CCN2, APOE, LTA, IBSP, GSTP1, UTS2, IL24, CCL20, LAMB2, VEGFB, SEMA3C, CALM1, THBS1, VEGFA, CXCL6, ADAM17, DLL1, EFNB1, HEBP1, PSEN1, DUSP18, PDGFC, SEMA3F, NUCB2, CD40LG, TIGIT, WNT5A, APP, TNFSF14, CXCL16, GZMB, CDH2, MMP9, LRPAP1, CCL5, ALCAM, RPS19, CCN1, PLAU, IFNG
Column: 262_2024_3798_MOESM2_ESM.xlsx-Table_S5-Unnamed_3

Genes (85): MYLK, ERBB3, HMMR, ACVR1B, SDC4, PVR, DSC2, GLG1, ITGA6, MET, TNFRSF18, ATP5F1B, ERBB2, ITGAE, F3, IL1R2, TNFRSF10A, BMPR1A, IL6ST, ITGA3, RPSA, NRP2, ICAM1, ITGB5, IGF2R, OSMR, EGFR, ITGB4, PTPRS, HCAR2, DDR1, CD44, VIPR1, PLAUR, MADCAM1, ITGAV, SEC63, ITGB8, FGFR2, ADORA2B, ITGB1, F11R, LRP6, LRP1, NOTCH3, ERAP1, PDGFRA, CD47, TRAF2, CLSTN1, NCSTN, IL20RB, CHRM3, EPHB6, ITGA5, CD40, FGFR1, BAMBI, CD99, GPC1, PLXNA1, SCARB1, LDLR, SDC1, IL1RAP, CDH1, PTPRF, TNFRSF1A, EPHA2, IFNGR2, TNFRSF12A, FAS, IL13RA1, FZD6, LTBR, PLXNB2, LTB4R, ALCAM, IL15RA, ADRB2, IGF1R, NEO1, NOTCH2, CLCA2, KCNJ15
Column: 262_2024_3798_MOESM2_ESM.xlsx-Table_S5-Unnamed_5

Genes (472): NSD1, DSCAM, TRPM3, ZNF536, CADPS2, FRAS1, TRPM2, NBEA, NAV3, MYH4, THBS1, DMXL2, RYR3, SPTB, PRUNE2, BRCA2, DSPP, TNR, LYST, CPS1, MAST4, SPEN, SETD1B, ZNF469, GREB1, CASZ1, CNTNAP2, NCOR2, SETD1A, ERICH3, ASPM, CSMD3, ADAM2, TECTA, COL6A3, LAMA5, BLTP1, LOXHD1, TPR, PHF3, WDR33, RUNX1T1, CUBN, AFF2, FMN2, FNDC1, CDH12, DNHD1, HRNR, ABCA4, DST, PCDHA13, FLNA, LAMB4, MYH7, SYNE1, FAT2, MYO7B, MYO7A, NELL1, LRRTM4, LRRC7, SCN3A, KIF2B, PPFIA2, ZNF99, COL12A1, HCN1, DMD, SCN4A, PKHD1, PLCE1, HERC1, BICC1, MYCBP2, SEMA3E, MYH11, PTPRN2, EYS, ANKRD17, FAM47A, CFH, MYH1, COL5A1, DLC1, CNTNAP4, MAP2, PKHD1L1, MUC4, OBSCN, WDR17, CMYA5, YLPM1, ADAMTS20, IGFN1, CDC42BPA, DMXL1, RNF213, GRIN2B, PLEC, TET1, LRP1B, ATM, XIRP2, MYH9, DYNC1H1, ASTN1, DNAH3, MYH8, NOTCH1, MDGA2, DOCK1, MUC6, FAM171A1, MYOM2, CCDC40, DYSF, CTNND2, SI, NRK, AJUBA, MKI67, MED12L, BCL9, KIF21A, SLC39A12, ADGB, CHD8, TACC2, TRRAP, ZFHX3, PEG3, NLRP4, HTT, TRPA1, VPS13C, ZNF521, FANCM, ABCB1, TMEM132C, NBEAL2, TRIM42, KMT2C, FAT3, CSMD1, PCNX3, LRRK2, STARD9, WDFY3, PXDNL, ADGRL3, TP53, AHNAK2, ERBB4, SHANK1, PCDH15, DCHS2, PCDH10, NRG3, EPHA3, UTRN, RELN, MYH13, UNC79, DNAH9, FBN2, FAT4, DCHS1, MUC5B, MYH10, TNRC18, CREBBP, NOL4, MUC17, CDH23, KIF13B, LRTM3, DNAH5, KMT2E, C10orf71, MAGEC1, ADAMTS9, COL11A1, FAM135B, FLT4, NFASC, GIMAP8, APC, ZNF804A, PCLO, ADCY8, COL6A5, DNAH14, CFTR, SLC12A1, MUC12, HECW1, AKAP13, GREB1L, C6, ZNF462, PCDH17, ASXL3, ANK3, FBXW7, SALL1, KIAA1217, ADGRV1, PTPRZ1, TG, ACACB, MYO15A, COL6A6, TRAPPC9, PTPRS, RB1, PLXNA4, COL18A1, CADPS, HUWE1, PRR14L, ITPR2, LRRC4C, FER1L6, KCNH7, ADGRB3, DSP, CACNA1E, UBR4, KALRN, HEATR1, POLQ, SPAG17, DYNC2H1, COL14A1, ZFHX4, DCAF4L2, COL24A1, PLXNA1, TEP1, PTCH1, NALCN, KIF26B, KCNQ3, DNAH17, AFF3, HIVEP1, DENND4C, FCGBP, FBN1, LAMA2, PCDHB5, TTC28, SPTA1, VWF, GNAS, DNAH2, ANKRD30B, GRIN2A, MYO9A, KEAP1, DOCK5, CACNA1S, MYH2, SCN11A, PDE10A, TEX15, VCAN, ASCC3, HYDIN, LAMA1, NOTCH3, FSIP2, SYNE2, SDK1, FLG, TAF1, SRCAP, SVEP1, EP300, NBAS, F8, MDN1, ZNF804B, CDC42BPB, SORCS3, NOTCH2, CACNA1A, ADAMTSL1, PCSK5, DNAH6, MMP16, SCN7A, PIEZO2, BPTF, MUC16, SLIT2, SLC4A4, ADAMTS18, LAMA3, HMCN1, ADAM29, PXDN, ZNF836, TMEM132D, CEP192, RALGAPA2, DPP10, NRXN3, TLN2, ADAMTS12, PDZD2, CTNNA2, PRDM9, KDM6A, FN1, CNTN6, PCNT, AHNAK, FREM1, SORCS1, CNGB3, ADCY2, CACNA1C, ATP10D, USH2A, THSD7A, CLSTN2, ARHGAP31, ANO5, PTPRT, ZNF716, SCN1A, FREM2, RIMS2, SRRM2, ZNF750, ATP10A, CACNA1G, RP1, TTN, ZNF729, MYT1L, CUL3, ADAMTS19, PTPRB, COL1A2, UNC13C, MUC2, FAM47C, GTF3C1, JMJD1C, SAMD9L, LRP2, USP34, SACS, SETBP1, FREM3, MYO18B, FRY, WDFY4, SCN10A, EPPK1, CSMD2, CUL9, NRXN1, IFT140, COL22A1, KMT2D, KLHL1, NCOA2, ZNF208, CACNA1I, NEB, CHEK2, MACF1, PREX2, MGA, SLITRK5, CDH10, F5, VWA5B1, MYH15, PCDH9, RIMS1, DNAH11, DNAH10, DNAH1, CEP350, TLN1, RP1L1, ABCA9, SCN9A, SPTBN4, CCDC18, REV3L, ANKRD11, MAP1A, MYO16, GRIK2, DNAH7, UBR5, SPG11, ITPRID1, ANK2, FAT1, RYR2, DNAH8, HEPH, CPLANE1, SZT2, ITPR1, SCN5A, PAPPA2, CACNA1B, ZNF318, NFE2L2, RASA1, BIRC6, FMN1, SLITRK3, VPS13D, CDH7, ABCA13, CACNA1H, COL4A4, GRIN3A, TIAM1, UTP20, SPTBN5, CNTN5, SPHKAP, MPDZ, PCDH11X, SCN2A, SPATA31D1, SDK2, MAGEC3, DPP6, DCC, EML5, ABCB5, ABCC9, TCHH, PTPRD, GLI3, PRDM16, CNOT1, WDR87, VWDE, VPS13B, WNK1, UNC80, CNTNAP5, GPR158, PLCH2, MGAM, PPP1R9A, CARD11, HSPG2, TET2, RYR1, CDKN2A, APOB, DOCK2, RTL1, MORC1, ACAN, CTNNA3, PIK3CA, LRP1, SETX
Column: 262_2024_3798_MOESM2_ESM.xlsx-Table_S6-Table_S6_Mutation_frequency_of_genes_between_AHNAK1_2-mutant_and_wild_type_group_across_the_discovery_set

Genes (2211): OR5AR1, CCDC40, PRRC2B, MYBPC3, SUPT6H, POLQ, RNF169, AFF1, OGDHL, COL6A3, THNSL2, COL27A1, NIN, CAPS2, PLEKHS1, CDH12, PRSS1, WDR37, CLTC, BICD2, PTPRZ1, CASZ1, CNOT12, SBF1, CLIC5, AKNA, KCND2, BRPF3, CARMIL2, MYH8, INTS1, ZNF420, MAP1A, SLC12A7, CHAT, KRT5, LTBP4, SLF1, DDX3X, SLC9C2, ACSM2B, PCDHGA10, UTP20, PTPRF, AFF3, SLCO1B3, ATP2B3, HNF4G, PI4KA, FBN3, PCSK5, CTTNBP2, ZFC3H1, AHNAK2, DNAH2, ADAMTS16, SMURF1, NOTCH2, WASHC5, TNKS2, LTBP1, MYCBP2, OR8K3, TNN, CARD14, CDAN1, INPP5F, NOS1, B3GNT6, ZC3H4, HDX, ABCA10, ZNF671, FCRL5, BPIFC, PRKCG, TMEM132B, KCNA5, UNC5C, ZEB2, SEMA5B, ZNF716, PCDHGB1, CTNND2, ZNF12, TRHDE, UNC93A, LRRC7, CYLD, SETD1A, CELSR3, PLXNA1, DNTTIP1, NIBAN1, MAST4, SLITRK3, ATRX, OGDH, BIRC6, GLI2, ZNF28, SACK1H, KIF13B, ACTRT2, MGA, DCT, PLAGL1, PITPNM2, SLCO6A1, TDRD9, BMP1, RB1CC1, PCDHA10, FAP, ADGRV1, WDFY4, TMPRSS9, COL6A6, FCGR3B, DLG5, MYH13, SLC4A8, ZNF750, IBTK, ABCA6, ZNF99, MASP1, CBLB, TRPC4, USP7, ARMC3, UNC80, PAPPA2, COL28A1, MOV10, DNAH17, OR5L1, CNOT3, ATP2A1, KIF15, FBN2, LRIT3, DHX36, PIEZO2, SCN4A, PPRC1, IGHMBP2, SLC17A6, TTC14, NPM1, ABCB11, MYH3, LTBP2, POM121L12, C3, CDCA2, PLXNB2, ITGA4, AKAP9, SUSD2, MARCO, CHD2, NME8, DACH1, PDE3A, EPHA4, HKDC1, RECQL5, MAGEB6, NSMAF, APOB, DYSF, NWD1, EXOC1, ZNF827, KMT2A, RBM25, SEMA3A, LGSN, ASPH, ZNF410, MYO1C, PCDHB10, KRI1, ASXL3, MARF1, CLEC14A, ZNF541, TTC39C, FMN2, DOCK6, CTNNA2, NBN, ICE1, PMFBP1, SPMIP7, GLB1L, ZFAT, KIF4B, MMD2, CAMSAP2, MN1, DENND5B, ELAPOR2, FAM135A, LUZP1, COLEC12, KIAA0586, SLC4A5, ADAM28, ATP10A, OLFML2B, TTC17, DHX8, NCOA6, GDF3, SLC24A4, WDR33, ABCA9, PUM2, HYDIN, GPR153, BPTF, SPG11, ABCA7, ARHGAP30, FBXL7, NCAPG2, RLF, FNDC1, SACK1G, ZNF697, ROCK1, DNAH5, HLA-B, ITIH2, RBM19, H3C6, PCDHGB7, RBMS3, ZNF646, IFT122, ADARB1, CASD1, DMD, HDAC9, KMT2B, NKPD1, SMAD9, FLG2, ATM, PIEZO1, SON, TP53, ATP13A3, PCDHB1, TET1, FLNC, LYST, ANKRD11, FCRL6, BRSK1, ZNF654, HELZ, KIF1A, ARL10, BEND4, TECPR2, WDFY3, CNTN4, CACNA1D, CACNA1B, ACCSL, COL1A2, IGSF22, MAP3K5, PHACTR3, ASH1L, WDR62, CPS1, PLCL1, GPC5, OR5L2, AMOT, KCNH7, FGGY, FAM120C, EYA4, COL22A1, KIAA1549L, MPEG1, ANKRD30A, NALF1, SNTG2, EP300, ANKFN1, GNAS, SIN3B, EPHA5, SCN2A, VWA5B2, MYBPC1, TMTC1, SCLT1, FIGN, FCRL3, ZMIZ1, SLCO1C1, RARA, PRRC2A, NUBPL, CDH10, DYNC2H1, NSD1, PREX2, AQR, IRS4, DNAH12, SREBF1, CABIN1, XPO6, MYO9A, TAOK3, PCDHB2, ATF7IP, NUMA1, BTAF1, PCDH17, SEMA3E, SCN7A, NOTCH3, ZNF217, DLG2, ZXDB, MAGI2, CACNA2D4, CDKN2A, VAV3, KIAA1671, GFM1, SMAD4, GASK1B, BLTP2, PCDHA7, ATG2B, SVIL, SMCR8, CCDC18, PRRC2C, ARAP2, EPHB1, SLC4A10, CUL9, TRAK1, MAN2B2, SYNE2, TLR4, TRPC7, ARHGEF15, URGCP, SPTAN1, TBC1D8B, AXDND1, WDR27, TTBK1, LIG3, USP47, NPAS3, MAGEC1, F5, SAMD9, COL25A1, NCOR1, RYR2, NPR3, ZNF429, ATXN7L1, DNAH7, ASTN2, SLC5A4, SPTBN4, SCN5A, ZNF721, DLGAP1, MAGEB1, FAM135B, RXFP1, THSD7A, ABCA8, MAGEA6, DCHS1, TRPM3, ARHGAP44, ST18, PCDHB7, ZNF780B, KRTAP4-3, TRRAP, STXBP3, POLRMT, PCDHGA5, PPL, RIPK4, MYLK3, SHROOM3, LRP2, BRME1, MED1, MUC4, ZIC1, GLI1, POU4F3, BCL11B, ANKRD12, PPP4R1, ZNF250, MAP3K2, NPAP1, DGKG, ADAM23, PRKD1, ATXN2, GOLGA4, SRPK1, KIF26A, STK39, ATP10D, SEMA3D, ESX1, NTNG1, DOCK10, ZNF568, THSD7B, PDS5A, TPP2, SIRT1, CSMD1, SLC26A9, UBR5, ZNF257, PSD, CAMSAP3, CCDC85A, PEG3, RYR3, OBSCN, GRAMD1B, YES1, PCDHAC1, PCDH15, WDR17, TRPC5, DNAH9, TULP4, STEAP3, PHRF1, RPTOR, ERBB4, FLT3, SEMG2, PLCH2, IKBKE, USP13, WDR72, DNAJC10, OR2T11, SSC5D, CCDC88B, IFT140, ADAMTSL1, EXOC8, KCNH1, NUFIP2, ROBO2, CCDC15, MYO19, TAOK2, NTRK1, KATNIP, MSH6, HRNR, POGZ, RAB3GAP2, NPAS4, TRERF1, BARD1, LEPR, PTPRC, DOCK7, ADAMTS5, TPTE2, CEP290, FAT2, MEF2C, ADCY8, AP3B2, WWC2, HACE1, CACNA1E, TNRC6A, NUAK2, DNAH6, ZSCAN18, SPTBN1, ADGRL3, NLGN4X, MUC2, CCDC150, HUNK, NPAT, TLN1, PRKDC, MIB1, PROKR2, DNAH10, JAK3, ATP8B3, CCDC148, FAM47A, TJP3, TJP1, PRDM1, RAI1, CD5L, BRD9, SATB2, CUL3, FANCA, ENPP1, DSCAML1, CYP2C9, UGCG, VN1R2, SNED1, NRIP1, RB1, ABCB6, LMO7, VEPH1, ATRNL1, CUX1, KIF20B, ZNF385B, CASS4, MICAL2, KLHL4, MEGF8, CNTNAP2, CFAP61, PCDHB15, DYNC1H1, EEF2, HERC1, LRP1, SLCO5A1, KCNH8, TFAP2A, ODAD2, C6orf132, MAML3, TGM3, GON4L, PCDHGA6, MAN1A2, CEP192, GRM6, TSKS, PCDHGB6, LAMB1, KRTAP4-5, SYT10, WNK2, DIAPH1, ZNF777, IPO7, PAPOLB, CNBD1, PFKFB2, TUBA3D, SPOP, RASA1, PTPRD, DAAM2, SI, DICER1, APC, ADAM2, ZNF16, PCDHA8, ATXN10, DOCK9, DNAJC13, UBE2O, ITGA6, MAN2A2, ZNF439, MED13, PCLO, ETV1, COL12A1, PTPRH, MTUS2, CEP152, TSHZ3, NCOA2, COG4, LEKR1, PTCH1, KIR3DL2, BCL6, SYNE1, CC2D2A, NPHP3, CCDC141, MYH14, KLB, TAF6L, MEGF6, ANKRD17, HERC2, NBAS, DPYD, COL3A1, FREM1, CCDC88C, ZNF493, ELAC2, ZNF665, CDH9, PBRM1, PRR23A, SLITRK5, ZSCAN29, VPS13C, SLC22A25, RRBP1, KMT2C, PLCB4, ZMYM6, ITPRID1, FREM2, RP1, MCM9, ROBO1, NRK, MYH6, CARD6, COL5A1, MROH9, NLRP3, SLITRK2, PABPC1, TIAM1, RGS7, NUP153, ARHGAP31, ROR2, NYAP2, PLCG1, TENM1, NSD3, DHX37, ANKS1B, SCN8A, DLC1, MYH9, NLRC5, ADGRG4, CEP250, C10orf71, USP20, SMG1, ZNF107, ATP8A1, LRRC15, LAMC2, ABCC10, DIP2C, MAP3K9, USP43, SETBP1, TRIM67, MLLT10, VIRMA, GTF2IRD1, KLHL1, GRAMD4, ADAM19, TNXB, UGDH, PCDHGA12, KCNN2, CACNA1H, ZMYM3, CRB1, GAL3ST4, EN1, TRIL, CHRD, ARHGAP21, STARD9, VWCE, POTEC, SPTB, TRPM7, CACNA1S, ROBO3, COL14A1, FLT4, TYR, HECW2, UBR1, LOXHD1, CHD6, ZC3H3, TF, MTUS1, PCDHGA3, SLCO4C1, CCDC88A, POU6F2, PCNX1, BRWD1, LDB3, CIT, MB21D2, COL4A4, PCDHB14, SYTL2, SLCO3A1, SYNJ1, CSMD2, BEND5, PRG4, ZC3H12B, FSHR, PRAG1, TTN, BSN, ABCG8, SORBS2, ANK3, NEO1, ATXN2L, ANKRD30BL, SVEP1, USP6NL, MMP16, PRPF8, SCUBE3, SALL3, TMC4, PACSIN2, CFHR4, FAT1, ECPAS, ITSN1, SLIT1, ARHGAP5, USP31, CEP126, DOP1B, SESTD1, ZHX3, NEB, RGS12, ATG2A, CFAP58, ARFGEF1, ABCC8, TBL1XR1, ZNF148, GNPAT, CLVS2, MAPKBP1, CYLC1, DNAH3, EPHB4, CDH22, ARID5B, JPH4, GPR179, RNF123, KIF21A, EGFR, NLRP5, BICC1, PTPRR, DSPP, FAT3, CHRNA4, SLC3A1, LRRTM4, PNPLA6, DPPA4, GAB4, KIF21B, USP34, MYT1, PCNX4, NPC1, CHD1, PCDHGA4, LAMA4, FGD6, PCDH8, PTGIS, MXRA5, NF1, SLC45A1, NBPF10, DSP, TGS1, TRANK1, PKHD1, PCDH19, MVP, ELOVL1, FTMT, ADGRB3, ABCA3, CDC42BPB, PCOLCE2, MYO15A, TACC2, LONP1, KIF16B, SCAF4, P3H2, LONP2, FTSJ3, ITGAV, TCF25, EGFLAM, PKN2, ACACB, CUL7, ITPR2, FRMPD4, KEAP1, EPHA6, UBR3, ATP7B, NAV1, ACAN, RTL1, NDST3, PCNX3, SLC22A12, DAPK1, BRWD3, AMBRA1, CADM2, FOXI2, CCDC39, CNKSR2, TNR, PTPRM, ZBTB16, KPNA4, GCN1, TP53BP1, BNIP5, ARHGEF1, CLASP1, PARD3, EP400, LAMB2, QSER1, MYO5C, ZSWIM6, ROCK2, SYCP2, SEC16A, PDE4D, NR2F2, RPS6KA6, SPEN, NOL4, CARD11, PCDH10, MYH10, DUSP10, F8, ARHGAP39, MUC7, LRFN5, ABCC11, ZNF836, NACAD, SLIT3, DOCK5, ITGB4, TMEM94, ELAVL2, TET2, ZFPM2, OSGIN1, RAPGEF6, KASH5, NAV2, GPR37, CUX2, PCDHB12, SYDE2, CDH6, ST6GALNAC3, H1-5, CPAMD8, ANO5, KRT8, NECTIN3, ADAM12, IFNAR1, NCOA3, CDH18, GREB1, GPRIN3, KIDINS220, KMT2E, ALPK3, SDK2, MGAT5B, GRID1, PLD5, HIVEP1, PDE2A, DIS3, SYNPO2, XRN1, ARID1A, NRXN2, SLC4A1, GRM4, VCPIP1, PKD1L2, ANK2, GPR158, PKDREJ, OR2T4, JCAD, GABRG2, ZNF407, ZNF804B, FRAS1, PRKCB, COL6A5, ASPM, ADAM22, CELSR1, KDM4B, ZFHX3, ABI3BP, PCDHGA1, SLC38A10, VPS13B, SRRM2, PARP8, NLRP4, FASN, RIPOR2, EIF4G1, RASA3, NEGR1, SYNCRIP, APLP1, TMEM132C, CASP8, MYO1H, ADAM29, CNTRL, INTS5, SDK1, UTRN, CADPS, MYO7A, HIPK2, OPHN1, ERBIN, OR2T33, PRDM9, PCDHB6, LRP1B, KRTAP5-5, ERCC6, RTL9, MECOM, NCKAP5, AMPH, MS4A14, KHDRBS2, DCAF6, SLC13A4, ELOA2, OR5D13, ABCC4, SLC16A4, DTL, KRTAP5-4, ELFN2, HECW1, GABRA2, NLRP11, WNT5B, ZNF41, OLFM3, FARP1, DZIP1L, EXT1, GTF3C1, GALNT13, KIF14, TRIM42, WDR90, PPAT, ITGAD, ZNF530, PPP1R9A, PCDHA2, SEC24B, TMEM200C, PPP1R3A, HLA-C, FCRL2, GPRIN2, JAKMIP2, PKN1, UGT2B4, DSEL, HEG1, GRIA2, TOPBP1, ITGA8, ZZEF1, MTDH, KIAA0408, RSF1, SLC6A3, TRPA1, SULF1, ABCA2, SIPA1L3, ESPL1, ATXN1, ATP8B2, GREB1L, ADAMTS18, FSCB, PRX, ETS1, MUC16, ESYT1, COL17A1, PER3, ALS2, GRIK2, UNC13B, FAM186A, ZMAT1, ADGRB1, SPHKAP, FRMD4B, DAXX, MYO16, NIPBL, SMARCA2, TDRD6, PCDHGB3, SORL1, MME, DGKI, IFT172, ZNF726, TLL1, ADAM17, SSX2IP, POLR3A, PRUNE2, ZNF737, AHCTF1, PRLHR, ZC3H7A, DAGLA, PLEKHG6, TRIP12, ACSF2, COG5, MTOR, CACNA1I, IMPG1, CELSR2, UBR2, EHBP1, SGSM2, ZNF703, AIMP1, HMCN1, ZNF525, GRXCR1, LMTK1, ADAMTS10, GRM7, RNF213, LRRC32, IL1RAPL1, GPRASP1, ZIC4, CENPE, PROS1, SHANK2, OR5M3, STAT4, AKAP8, MBD5, MAP3K1, GPR161, NETO1, ZNFX1, PRTG, GPAA1, USP9X, ARMH3, DSCAM, ABCA4, CACNA1A, TPO, ALDH1L1, ATP11B, MTHFD1L, YEATS2, FBXW7, KANK4, NBEAL1, MYO1G, PSIP1, PHF20L1, CNGB3, DPP10, PEAK1, BCL9, CMYA5, RBBP6, OR2AK2, PLCE1, INSRR, COL19A1, ZBTB20, PLXNC1, PTPN21, C6orf118, MAML2, COMMD10, NFIA, ZEB1, SLC45A2, ARHGEF40, CCNB3, CLEC16A, CHD1L, POSTN, CNTN6, RELCH, NLRP12, BCLAF1, KIAA1217, VPS13A, RBMXL3, OTOG, UBE3C, WRN, PATJ, TAF1L, MYT1L, BOD1L1, PALB2, MYOM2, OTOF, CDK12, DEPDC5, SHOC1, TMEM132D, NLGN1, ABCA13, CNTN2, CILP2, MBOAT1, CAPN9, RC3H2, DISP3, CFAP65, BAHCC1, KAT2B, FAT4, CFTR, KTN1, ARHGAP35, DIDO1, SETD7, KRTAP4-9, AZGP1, ESRRB, MYOCD, COL24A1, XKR4, DAZAP2, FLNA, HGF, DMXL2, DHX57, SLC9A4, TANC2, KIAA1210, RPRD2, SPATA31D1, MAP3K4, NELL1, PALM2AKAP2, OTOL1, ABCC1, IGFN1, VWA3B, UBTF, ZNF7, CSMD3, NCOA1, MYO18A, NRXN3, SPATA3, MESP2, AR, HCN1, STXBP5L, SLC8A1, ZNF318, NID1, INF2, SEMA4B, TGFBR2, IGF2R, ZNF208, MDGA2, KDM6B, FANCD2, NKAPL, SHROOM4, DGKB, KIAA0319, PCDH7, SORCS3, SCNN1G, MTR, FOXRED2, RAG1, MAP1B, RTEL1, CDH7, TCOF1, CHD3, ABCB5, ADAMTSL4, AK9, DDX39A, SBNO2, FN1, TLN2, DST, CC2D1A, CGN, SEMA6D, NCOR2, ANKFY1, PTPRQ, MKI67, PTPRT, ASXL1, ITPR1, MYOM3, TMPO, YLPM1, KDM6A, LILRB4, WNK4, FBH1, USHBP1, CD46, PCNT, NHSL3, CATSPERG, TRDN, ZNF540, LRRCC1, LFNG, SCN3A, TMEM63B, FBXO24, GRIA4, SNX13, TENM3, MAST3, BLTP3A, RNF17, SETD1B, PHIP, MYO5B, CAMTA1, GABRA4, MYH2, PODN, MED12L, ATP11A, KCNK10, GOLGB1, PCDHA5, GPATCH8, CD93, ADAP1, FER1L6, CCN4, BLTP1, MED23, IGSF10, TDRD5, EPHB2, NLRP14, PCDHB8, MCM5, ACAP2, LRRTM1, COL4A3, TRIO, UROC1, RYR1, ZNF292, GRIN2B, CAPN3, ZMYM1, HIRA, TBX20, EPB41L3, MBD6, HUWE1, TMTC2, ZNF839, PENK, TADA1, MCC, RP1L1, MYH11, PCDHA11, CDH23, MYLK, CEP97, TIE1, ABCC9, SLC37A2, DCHS2, RABGAP1L, CADPS2, ASXL2, SLC4A1AP, NES, TNRC18, OR4K1, GRIK3, PCDH18, LCT, ZFR2, VCL, DCC, MYH7, CNTN1, EYA1, MUC5B, NDST4, MORC1, TBC1D32, LINGO2, MAGEL2, BRD4, OR2T1, CASP8AP2, OR10T2, MYH15, PROX1, PDHA2, STARD13, USP35, HTR1A, ASCC3, MAN2C1, RFX6, TNIK, ZNF578, VWA5B1, CFH, THSD4, FBXO15, ZC3H13, SCN1A, SLC5A7, TLR2, MYH4, PRKAA2, SFMBT2, REV3L, GRIK4, COL9A1, TRIM17, RAB3GAP1, DROSHA, MROH2B, TEK, HIVEP3, MYPN, CRISPLD1, CREBBP, ZNF341, LRP6, PIK3C2G, FGD4, DNAH8, NLRP13, SLF2, SPATA6, USP5, MYOF, PAK2, POTEA, SPTA1, CRYBG2, LRPPRC, SEMA3G, KRT15, TAS2R43, B3GAT2, NPHP4, TRPM2, TAF5L, BRIP1, PLG, ZNF831, CAPN13, STK24, ATP8B4, PHF3, GARIN2, MPDZ, TASOR, CIITA, EBF1, CCDC93, PHLDB1, XIRP1, PTPN14, CHUK, PIKFYVE, PDE11A, USP26, ADAMTS12, TBC1D9, FYCO1, SERPINA4, PLEKHA6, COL16A1, CATSPER1, UNC13A, JHY, ADAMTS7, FRYL, SLC12A4, CORIN, MDC1, FAM90A1, TUT4, NCAM2, WDR7, MUC12, POLR2A, SEMA3C, TRIP11, ALK, TBX2, MYH7B, RANBP2, PHF12, MORC4, BAZ2A, TRPC6, LY9, NALCN, LATS1, CNGA3, KRTAP4-7, HHIP, COL6A2, TELO2, MYO9B, VCAN, PML, KCNS2, OR52A1, COBLL1, ZNF462, ADCY1, PTEN, DENND4C, BCOR, LAMC1, PCDHA3, CLNK, ZNF585B, CACNA1C, ENPP3, IGSF9B, GHSR, KNTC1, MUC3A, TBX15, ARFGEF2, ASTN1, CENPF, PRDM16, INSYN2A, AACS, PCDHA1, PLEC, PAM, FAN1, NOL8, TGFBR3, TINAG, ZNF717, NBPF1, SENP6, SETD2, ZNF233, LTBP3, PTPRN2, DCAF12L2, RNF31, CEP350, CNTNAP4, PKHD1L1, SLX4, PCM1, H1-2, ELMO3, MACF1, RAPGEF3, FMN1, DPP6, SEC23IP, NOL6, FREM3, TTLL7, PHKB, MEI1, KANK1, SLITRK4, MTBP, KDM3B, TRPV3, RIF1, FRMD4A, KRT2, CDC42BPA, CRYBG3, GABRA1, COL21A1, ADCY3, ISM1, SLC6A19, LRRK2, DOCK2, PEG10, RNF111, ZNF559, GP2, ZNF385D, DMBT1, TMCC1, PXDNL, ACTN2, SALL4, UNC79, NLRP9, AKAP1, SOX11, FER1L5, TEX55, AMER3, ARID2, TBX22, CADM1, POTEE, PPM1L, PCDH11X, LRRIQ1, TP53BP2, MYO10, PKP4, C6, GCC2, ZNF814, ANKRD30B, RUNX1T1, ESR1, CRIM1, CDH11, ARHGEF11, NEXMIF, OR5D14, GRM3, SLC39A12, CPD, NRP2, CARMIL1, SENP7, NOTCH1, ELP1, PYGM, CYP4F12, GIMAP8, ZDHHC11, OBSL1, PPFIA2, CDK5RAP2, SGCD, ROM1, XRRA1, ZNF469, ADAMTS19, DCAF12L1, MAST1, TMPRSS13, LRRN3, TBC1D22A, AHNAK, TDRKH, PCDHGA7, PTPRO, COL5A3, DHX9, BRINP3, ITGA11, FLT1, CPT1B, CSPG4, WDR3, CARMIL3, DSG3, FBXW5, CLCN1, UGT3A1, CGNL1, ADAM15, TERT, IGSF3, PALS1, POLE, MDN1, FNIP1, PXDN, LAMA5, MAP3K12, MAP2, HEATR1, ADAM18, KRT6A, RAPH1, TPTE, AGBL1, UGGT1, CACNA1F, G2E3, TG, ZNF804A, NUAK1, RICTOR, ZNF81, CEP70, LAMB4, CYP2C8, KIF13A, ATP12A, NPFFR2, PPFIA1, VNN1, WWP1, SLC9A1, LRP11, SCN10A, CTDP1, DGKK, ATP9A, DRP2, EPS15L1, BEND2, AAK1, PCDHGB4, PCMTD1, ESRRG, HIPK4, APBA2, LAMA1, PIK3CG, IFT80, OCA2, NPHS1, MGRN1, SLC7A14, MYO18B, C16orf46, FCSK, TTC28, NBEA, DLGAP2, SYT17, DDX60L, ACSS3, KCNQ3, MCF2L2, SCAF1, ADGB, PZP, PSME4, TSC1, MYO1F, EHMT1, HNRNPM, AKAP13, ARRB1, CFAP70, OR4A16, ALDH16A1, KCNH6, CLTCL1, GAA, ZNF394, CEP164, SS18, PLCB1, ALMS1, CCSER1, DNAH14, VWA5A, RIMS1, COL2A1, CNOT4, HDLBP, NAP1L3, RELN, ITSN2, ARHGAP6, AJUBA, KIF2B, ATR, PITPNM3, BBS9, PCDHGA8, KIAA1549, TMEM182, CNTN5, SCN9A, ENAM, EBF4, ELMO2, TEP1, ANO2, ADAMTS20, RALGAPB, LRP5, MED25, ADAMTS15, PNPT1, OR4C3, SIPA1L2, RREB1, DMXL1, GRM8, ZC3HAV1, CPA3, GRM5, GIGYF2, LARGE1, MED12, ATP2A3, ADAMTS2, ARAP3, CCT8L2, DYNC2I1, ATAD2, DHTKD1, LAMA2, KRTAP21-2, CD163, FAM47C, DNHD1, MOV10L1, FSIP2, ATP1A2, PLXND1, AGAP1, ANO8, COL4A1, TEX14, PDE10A, GPRIN1, CLUH, DIAPH2, MGAT3, PDE4DIP, WDR87, MSR1, BRCA1, COL11A1, RBL2, USF3, FRY, RET, PKD1L1, DNM2, GRM1, OTOGL, TUBGCP6, UBR4, ZNF33A, FBN1, PLPPR4, USP24, JAK2, CFAP263, REPIN1, GPR25, USH2A, FEM1B, FILIP1, CAD, BMPER, SFRP4, CNTNAP5, EMC1, ADGRF5, SPEG, SMC4, STK11IP, EXOC3, RASGRF1, GRIA1, DDI1, SLC12A1, AFF2, PDCD11, SMARCA4, NFE2L2, NAV3, FAM124A, EDC4, DNAH1, NUP133, ANO1, PCDH9, LRBA, MAP6, KDM2B, FAM171A1, PLSCR1, CYP27A1, CNOT1, OR51G2, BCL9L, UNC13C, KLHL33, TRPV6, MFN1, PCDH20, SIM1, PLEKHG3, COL7A1, PCDHA12, MAP4K4, RIMS2, PLB1, ZCCHC14, TBCK, ZNF479, COL18A1, FLRT2, CDC27, NFKB1, UNC5D, ANO6, SALL1, DZIP3, SCN11A, CRACD, EXPH5, PLCH1, A2ML1, TTC21B, ATAD2B, CHD7, ZNF518A, SLIT2, MYH1, ZDBF2, SMYD1, NAALADL2, NRG3, GRID2, CFAP46, BNC2, RTTN, FAM184A, DHX33, HSPG2, SRCAP, KCTD19, ANKRD26, C9orf152, MAGEC2, PCDHGA2, AGBL4, CPNE4, ZNF729, STAG1, PCDHA9, EPPK1, SLC6A5, PIK3CA, EPS8, AP1G1, EPRS1, TOGARAM1, SCUBE1, NPEPL1, KIF26B, DRC7, MON2, ABCB1, GAS6, MYO3A, RPGRIP1L, HTR1B, TNRC6B, KCNJ3, ABCA1, FBXL13, ISX, TECPR1, OR4K14, SNX27, SLITRK1, ZNF551, CALCR, ZFP14, CPSF1, TRAPPC9, ADAMTS9, DOP1A, PCDHB11, DRC5, NR2F1, SAMD9L, H4C4, ETV3, ZNF761, HTT, SLCO1B1, SPTBN5, GRIP1, LRIG2, JMJD1C, ADAMTS14, FRG2C, FCGBP, PCNX2, CTNNA3, ZNF91, GOLGA3, PLA1A, ZNF679, HCRTR2, LRTM3, JMY, BRAF, PDS5B, RAPGEF2, PLA2G6, VWF, NFASC, GALNT8, GRIN2A, IQUB, SHANK1, PDE1C, MYO7B, LRRK1, CRNKL1, CLSTN2, AHI1, SETX, KCNK2, BCHE, MCM3AP, PDE8B, SELP, TRIM36, CHD8, EYS, SRGAP1, ANKLE2, CDH19, CHML, ABCA12, YARS2, SZT2, USP42, NRXN1, PLEKHH2, ATP11C, COPA, UBA1, VAV1, ADCY2, MICAL3, PPP2R1A, KCNQ4, PLXNA2, POR, TMC5, CDK20, SAP130, GPR22, VPS13D, PRPF40A, FILIP1L, MGAM, PEX5L, MAP2K3, EML5, HBS1L, MAMDC4, TRO, ZNF521, ZFHX4, PTPRB, PIK3C2B, KDM5A, SNAP91, CDH5, TET3, ZNF536, OR6N2, JAG1, AEBP1, JAKMIP1, RASGRP4, CLCNKA, MAGEC3, LAMA3, KDR, ZNF534, ZBTB41, CRX, DENND4A, TPR, SGSM1, TFRC, RTN1, FRMPD2, CREBRF, BRDT, NOS1AP, KCNA2, ROS1, CHD9, SPAG17, DNAH11, SLC12A5, NXPH1, GLI3, PLXNA4, ENOX1, FGF23, HCN4, BDP1, MAST2, DENND3, THBS2, MUC17, HBP1, ZNF528, SHPRH, RFX2, NBEAL2, LLGL2, LPA, RALGAPA2, XIRP2, FBXW10, EIF1AX, ZNF423, SORCS1, TTC3, RUNDC3B, EXOC6B, CUBN, EPB41L2, DCAF4L2, SPTBN2, LNX2, HTR3C, EPHA3, CDHR2, CACNA1G, PRKAG2, HDAC4, SGIP1, ZNF676, ACACA, DDX21, HIVEP2, BTBD7, LRRC4C, COL9A3, VWDE, DOCK4, ADRA2A, CD200R1, TEX15, KCNA6, COL20A1, ZNF700, FLG, TMC3, SLC26A7, SLC27A5, EPHA8, SOX9, EMILIN3, TBP, TAF1, MECP2, FSTL5, BRCA2, BCL2L13, SORBS1, DACH2, SEL1L3, KMT2D, MCF2, ADAMTS13, CLIP2, ERICH3, BAP1, SMCHD1, SLC3A2, DIP2B, HEPHL1, ARHGEF16, CDC42BPG, KALRN, TECTA, ANKDD1A, MIA3, AGRN, RPS6KA2, MTMR4, TNC, TBC1D15, SACS, WWC1, KIT, ITIH5, U2SURP, TSGA10, ALCAM, GRIN3A, CR1, RIN3, TCHH, IFI16, FANCM, SMG6, ARHGEF17, ATP6V0A4, HECTD4, SRRD, HEPH, THBS1, NRG1, RAB11FIP2, HEATR5A, ADAMTS3, KNDC1, PCDHA13, HMCN2, PRDM10, PDZRN4, DHX38, ARID1B, TCERG1L, CES1, OR2G3, RTP5, SNTG1, PDZD2, ANAPC2, KCNK9, DCAF1
Column: 262_2024_3798_MOESM2_ESM.xlsx-Table_S7-Table_S7_Mutation_frequency_of_genes_between_AHNAK1_2-mutant_FAT_FRY_mutant_and_wild_type_group_across_the_validation_set

Paper: PMC11377381
